Paper: PMC9830622
Gene lists read by software from the paper's tables and supplementary files (Rummagene). Names were converted to human gene symbols, whatever the organism studied; row order is not kept.

Column: 12864_2022_9084_MOESM2_ESM.xlsx-Sheet1-Unnamed_4
Caption: all identified variants with the WES data of the deceased Slovak patients, we identified **2**  Additional file 2: Table S2. All 900 Covid-19 associated risk variants used in our analyses with Fisher's exact test p-values. • /p-value - included in the analysis; sig - significance: * - p-value < 0.05, ** - significant after Bonferroni correction; # - overlap with risk variants from QCI infection group; § - overlap with risk variants from QCI critical group; sN - Slovak NIPT data, W - WES data of Slovak dead patients, N - non-Finnish European gnomAD data
Genes (237): EXT1, MX1, WDR81, KANSL1, PDCD2L, TFPI2, OAS1, TYMP, NF1, KMT2E, ECM1, EXOC2, GPI, TNFRSF1A, TP73, CLEC1A, RSPH10B2, FUT2, ACE2, CDC50A, WARS1, CCDC22, FLT1, NRCAM, COG2, SLC19A1, SLC39A8, HMOX1, KDM6A, SCAP, SERPING1, RAVER1, IL1RN, PSORS1C2, MUC4, VCAM1, FN1, NOTCH4, IL1R1, JMJD6, COL1A2, TYK2, OAS2, POU5F1, RAD54L2, NOS3, PDE4A, PLEKHA4, RAMP1, LIPA, MUS81, NUCLEOLIN, GPC2, SMARCA4, NAPSA, FYCO1, INSC, ADGRG1, MUC5AC, COL1A1, SPPL2C, ROCK1, LZTFL1, DNAH5, CFL1, PTEN, ACTR3, PLA2G2A, CCL2, CCRL2, EXD3, RTN4, COMMD2, TMPRSS2, BMI1, OMG, SNX32, RBPJ, SIGMAR1, VEGFC, CCL20, PTPN23, MMP14, ICAM5, COL5A1, HGF, PXMP4, AKT1, MARS1, COL3A1, PCOLCE, ROCK2, HCFC1R1, MAPK1, NXPE3, MMP2, RMC1, ABO, SPARC, EP300, PLSCR1, MAPT, PDGFA, CTSL, RMDN2, ARID1A, IL10RB, DPP9, WASHC4, NFE2, ASRGL1, PPP1R15A, PPP3R1, HLA-DPA1, CYP1B1, MBTPS2, NEIL3, CCZ1, BMP7, TIMP1, AP1G1, ICAM3, MAP2K2, PIK3C3, CLK2, OBP2B, HBE1, ATP8B1, THBS1, ALDOA, RNF43, TMEM41B, TGFBR2, PSORS1C1, REXO4, SLC6A20, ADAMTS13, SULF1, HLA-DPB1, NRP1, COL4A2, CDH15, SCAMP3, FGF21, EMC1, COMMD10, CYP4B1, SREBF2, FGF2, NRP2, ITGA2, CCBE1, OBSCN, CSDE1, ITGB1, VPS39, HIF1A, ALDH6A1, SFTPD, CCL8, EWSR1, RAB14, URGCP, ZC3H18, ADAM15, TNFAIP3, CCDC93, MASTL, NPC1, NPC2, TOR1AIP1, FOXP3, ARHGAP27, AP1B1, CSF1, THBS2, SLC44A4, HLA-G, MAP2K1, TTN, ADAM8, MTDH, DNAJC8, ITGB8, COL18A1, RAB10, CCZ1B, C6orf15, SNAI1, RUNX1, DDX1, OAS3, ITGA5, TMEM106B, CXCL8, RAF1, PIK3CA, HLA-C, AGT, BCAT2, EYA4, VAC14, LY9, SRGN, CCHCR1, IL6, AAMP, SELE, KMT2C, LRRC56, RASIP1, SERPINF1, RAB7A, DUOX2, IFNAR2, TCF19, TUBGCP2, EVI2A, AASDH, ANHX, THBS3, PDCL3, CEACAM1, CACFD1, PLAU, S1PR1, ANKLE2, EIF2AK3, STAT1, VEGFA, WDR87, FDX2, KRAS, SERPINE1, CNOT4, VPS35, ANGPTL4

Column: 12864_2022_9084_MOESM1_ESM.xlsx-A_infection-Unnamed_2
Caption: search, we chose 3 types of studies: I. a study by Baggen et al. [3**1**]  Additional file 1: Table S1. Genes selected after literature search from 3 types of publications
Genes (64): CTSL, VAC14, EXOC2, ATP8B1, RAB7A, AP1G1, COMMD4, CCZ1B, JMJD6, ARID1A, WASHC4, RAB10, CDC50A, PCBD1, ACTR2, NFE2, AP1B1, SREBF2, KDM6A, SCAP, SMARCE1, ARPC4, ZC3H18, COMMD10, TP73, TMEM41B, EP300, ACTR3, VPS35, NPC2, TMEM106B, ATP6AP1, RAD54L2, RMC1, NPC1, EMC1, VPS39, SIAH1, WDR81, KMT2C, SIGMAR1, ARPC3, UBXN7, VPS29, EWSR1, DDX1, CNOT4, TOR1AIP1, ACE2, SMARCA4, RAB14, SNX27, CCZ1, COMMD2, DYRK1A, CCDC22, CSDE1, MBTPS2, PIK3C3, EXT1, COMMD3, CCDC93, TMPRSS2, DPF2

Column: 12864_2022_9084_MOESM1_ESM.xlsx-B_severity-Unnamed_2
Caption: search, we chose 3 types of studies: I. a study by Baggen et al. [3**1**]  Additional file 1: Table S1. Genes selected after literature search from 3 types of publications
Genes (13): RAVER1, OAS1, SLC6A20, CCHCR1, NOTCH4, IFNAR2, KANSL1, OAS3, ABO, HLA-G, TMEM65, DPP9, PLEKHA4

Column: 12864_2022_9084_MOESM1_ESM.xlsx-C_respiratory_failure-Unnamed_2
Caption: search, we chose 3 types of studies: I. a study by Baggen et al. [3**1**]  Additional file 1: Table S1. Genes selected after literature search from 3 types of publications
Genes (113): ATP5IF1, CXCL8, IFIT3, AKT1, COL18A1, MAP2K1, MTDH, NUCLEOLIN, PDGFA, PTEN, FLT1, TIMP1, CCL7, MAP2K2, IGF1, SRPK2, PLAU, ROCK1, CCBE1, RUNX1, MED1, CLIC4, IL6, TYMP, SERPING1, CCL8, IL1R1, SERPINF1, SERPINE1, NRCAM, PIK3CA, HRAS, SULF1, ITGB1, NRP2, RTN4, PDCL3, HMOX1, ITGA5, AAMP, HGF, COL4A2, NF1, GPI, C3AR1, VHL, THBS1, NRP1, CXCL10, HSPB1, CTNNB1, ROCK2, CXCL13, COL1A1, DDIT3, CSF1, VEGFA, VCAM1, STAT1, MAP3K7, ADAM8, COL5A1, SPARC, ITGB8, RAMP1, CYP1B1, COL1A2, RBPJ, ITGA2, S1PR1, EIF2AK3, CCL2, KRAS, MAPK1, AGT, ANGPTL4, CCL20, THY1, CDC42, ADGRG1, HIF1A, RAF1, NOS3, TNFAIP3, MMP2, BMP7, ECSCR, CCR1, ADAM15, CEACAM1, ALDOA, PPP3R1, FGF2, IL1RN, COL3A1, TNFRSF12A, VEGFC, MMP14, TGFBR2, PDCD10, SRGN, GREM1, THBS2, TNFRSF1A, FN1, CFL1, ECM1, QKI, MX1, TFPI2, PLA2G2A, WARS1, SNAI1
